Paper: PMC8017764
Gene lists read by software from the paper's tables and supplementary files (Rummagene). Names were converted to human gene symbols, whatever the organism studied; row order is not kept.

Column: 13195_2021_Article_808.nxml--Gene_s; 13195_2021_808_MOESM1_ESM.docx-9-Gene_s
Caption: of the APOE region (Figure S4). Across the three other models, a total of **3**  Sample sizes, minor allele frequency, and imputation quality for the identified variants. MAF minor allele frequency, R-square (Rsq) Imputation qualityNKIF21BUSH2ARAB10TREM2PILRAMS4A6ARIN3TAOK2NSF/MAPT/ KANSL1ABCA7
Genes (9): ABCA7, KIF21B, MS4A6A, PILRA, RAB10, RIN3, TAOK2, TREM2, USH2A

Column: 13195_2021_808_MOESM1_ESM.docx-2-Gene_s
Caption: The European individuals in ADSP WES [6, 7], ADSP whole-genome sequencing (WGS) [2**1**]  Additional file 1
Genes (30): ABCA7, ANKRD13C, AOC2, CAMSAP3, CDKL1, CHRD, COQ5, DGKH, ETV3L, GIMAP2, HEATR5A, KIF21B, MC1R, MS4A6A, NAV2, PCDHA7, PILRA, RAB10, RFNG, RIN3, RMC1, SRRM5, SSC5D, TACR3, TAOK2, TREM2, USH2A, VEPH1, ZNF197, ZNF765

Column: 13195_2021_808_MOESM1_ESM.docx-7-Gene
Caption: The European individuals in ADSP WES [6, 7], ADSP whole-genome sequencing (WGS) [2**1**]  Additional file 1
Genes (52): AP1S1, AP4M1, ARL17A, ARL17B, ASPHD1, AZGP1, CDIPT, CORO1A, CRHR1, DDX59, DOC2A, FIMP1, GDPD3, GIGYF1, INO80E, ITGAL, KANSL1, KCTD13, KIF21B, LRRC37A, LRRC37A2, MAPK3, MAPT, MBLAC1, MCM7, MEPCE, MS4A4A, MS4A6A, MUC12, NPIPB11, NPIPB12, NSF, PILRA, PILRB, PPP4C, PRPF19, PVRIG, SLC12A9, SPPL2C, STAG3, STH, TAOK2, TBC1D10B, TBX6, TIMM17A, TMEM219, TMEM9, TRIM4, TSC22D4, VGF, WNT3, YPEL3

Column: 13195_2021_808_MOESM1_ESM.docx-8-Gene
Caption: The European individuals in ADSP WES [6, 7], ADSP whole-genome sequencing (WGS) [2**1**]  Additional file 1
Genes (11): ABCA7, KANSL1, KIF21B, MAPT, MS4A6A, NSF, PILRA, RAB10, RIN3, TAOK2, TREM2
